Gene lists read by software from the paper's tables and supplementary files (Rummagene). Names were converted to human gene symbols, whatever the organism studied; row order is not kept.

Genes (17): ERBB2 KRAS NRAS STK11 ERBB4 LAMA1 FGFR2 KDR EPHA2 TP53 PIK3CA PIK3R1 ARID1A PTEN RASA1 LAMA2 BRAF
Column: peerj-10-12750-s004.xlsx-Supplemental_Table_S2-Supplemental_Table_S2_The_co-occurrence_and_mutual_exclusivity_of_gene_mutations
Caption: Fisher Exact Test, and Benjamini–Hochberg FDR correction in 153 pairs of the 18 genes (**Table S2**)  The co-occurrence and mutual exclusivity of gene mutations  Click here for additional data file

Genes (17): FGFR2 ERBB2 EPHA2 STK11 KDR TNN PIK3R1 RASA1 PTEN ERBB4 KRAS PIK3CA BRAF NRAS LAMA1 LAMA2 ARID1A
Column: peerj-10-12750-s004.xlsx-Supplemental_Table_S2-Unnamed_1
Caption: Fisher Exact Test, and Benjamini–Hochberg FDR correction in 153 pairs of the 18 genes (**Table S2**)  The co-occurrence and mutual exclusivity of gene mutations  Click here for additional data file

Paper: PMC8761367
